Paper: PMC13334664
Gene lists read by software from the paper's tables and supplementary files (Rummagene). Names were converted to human gene symbols, whatever the organism studied; row order is not kept.

Column: ADVS-13-e23161-s001.xlsx-ST18-Unnamed_3; ADVS-9999-e23161-s002.xlsx-ST18-Unnamed_3
Genes (308): A2M A2ML1 ACVR1 ACVR1B ACVR1C ACVR2A ACVR2B ACVRL1 ADAMTS10 ADCY10 AGK AGRN ALB AMHR2 AMY1A AMY1B AMY1C AMY2B ANXA2 APP ASPN AZU1 BACE1 BARX1 BCAM BCL2 BCL2L1 BGLAP BGN BID BIRC2 BMP2 BMP4 BMP6 BMP7 BMPER BMPR1A BMPR1B BMPR2 BPI BPIFA1 CAMP CASP1 CCN2 CD34 CD44 CD68 CD74 CEACAM8 CEL CELA2A CELA3A CELA3B CHI3L2 CHID1 CHRD CLMP CLPS CLU CMA1 COL1A1 COL1A2 COL4A1 COL4A2 COL6A1 COL6A2 CPA1 CPA4 CPB1 CST3 CST4 CSTA CSTB CTNNB1 CTRB1 CTRB2 CTRC CTRL CTSA CTSB CTSD CTSG CTSK CTSL CTSS CYP1B1 DAG1 DCN DEFA4 DFFA DFFB DKK1 DKK2 DKK3 DLX2 DLX5 DNAJC1 DNASE1 DNASE2 DNASE2B ELANE ELN EVL F10 F11 F2 F2R F3 F7 F8 F9 FBLN1 FBLN2 FBLN5 FBN1 FGF10 FGF13 FGF18 FGF2 FGF4 FGF7 FGF8 FGF9 FN1 FOXF1 FST FSTL1 FZD8 GABPB1 GATA4 GBA1 GDNF GPC3 GREM1 GREM2 HGF HJV HSPG2 INS ITGA1 ITGA10 ITGA11 ITGA2 ITGA2B ITGA3 ITGA4 ITGA5 ITGA6 ITGA7 ITGA8 ITGA9 ITGAV ITGB1 ITGB3 ITGB4 ITGB5 ITGB6 ITGB7 KREMEN1 KREMEN2 LACRT LAMA1 LAMA2 LAMA3 LAMA4 LAMA5 LAMB1 LAMB2 LAMB3 LAMC1 LAMC2 LAMC3 LAMP1 LAMP2 LBP LEF1 LGMN LIPC LIPF LIPG LOXL1 LPA LPL LRP5 LRP6 LTBP1 LTBP2 LTF LXN MB MEST MGLL MGP MMP14 MMP15 MMP19 MMP3 MMP7 MMP8 MMP9 MOGAT2 MPO MS4A3 MSTN MSX1 MSX2 NANOG NBL1 NCR2 NEO1 NID1 NID2 NKX2-5 NLRP3 NOG NRP1 NRP2 PAX9 PGLYRP1 PITX2 PLA2G1B PLAT PLAU PLG PLPP4 PLPP5 PLXNA1 PLXNA2 PLXNA3 PLXNA4 PLXNC1 PLXND1 PNLIP PNLIPRP1 PNLIPRP3 PNPLA2 PNPLA3 POU5F1 PRDM14 PROC PROCR PRSS1 PRSS2 PRSS3 PRTN3 PSAP PTK2 PZP RGMB RNASE3 RUNX2 S100A10 SEMA6A SERPINA1 SERPINA3 SERPINC1 SERPIND1 SERPINE1 SFRP1 SFRP2 SFRP4 SHH SLPI SMAD2 SMAD4 SMAD5 SMAD6 SMAD9 SOST SOSTDC1 SOX17 SOX2 SOX9 SPARC SPINK1 SPP1 SQSTM1 STAB1 SV2A SV2B SYCN TAT TBX6 TBXT TECTB TFPI TGFB1 TGFB2 TGFB3 TGFBR1 TGFBR3 THBD THBS1 TMPRSS2 TPSAB1 TWSG1 TYRP1 VTN VWF WDR90 WFIKKN1 WIF1 WNT10A WNT2B WNT3A WNT6 XIAP ZAN
